Paper: PMC12586250
Gene lists read by software from the paper's tables and supplementary files (Rummagene). Names were converted to human gene symbols, whatever the organism studied; row order is not kept.

Column: 12672_2025_Article_3862.nxml-Table_1-Unnamed_0
Genes (9): AKR1C3, CA4, LPL, OLR1, PTGFR, PVALB, S100B, SPTBN1, TNNT3

Column: 12672_2025_3862_MOESM1_ESM.xlsx-TableS1-TableS1_Druge_target_genes
Genes (1470): A1BG, A2M, AADAT, AANAT, ABAT, ABCA1, ABCA2, ABCB1, ABCB11, ABCB4, ABCC8, ABCD3, ABL1, ACACA, ACACB, ACADL, ACADM, ACADS, ACHE, ACOT4, ACP3, ACP5, ACSL4, ACSM1, ACSS1, ACTB, ACTN2, ACTN3, ACVR1B, ACVR1C, ADAM28, ADAM8, ADAMTS1, ADAMTS10, ADAMTS12, ADAMTSL5, ADCY2, ADCY5, ADCY7, ADCYAP1, ADCYAP1R1, ADGRG6, ADGRV1, ADH1C, ADHFE1, ADORA2A, ADRA1A, ADRA1B, ADRA1D, ADRA2A, ADRA2C, ADRB1, ADRB2, ADSL, ADSS2, AGER, AGO2, AGT, AGTR2, AGXT, AGXT2, AHCYL1, AHNAK, AHR, AHSA1, AHSG, AHSP, AIFM1, AIMP2, AIP, AKAP12, AKAP5, AKAP6, AKR1A1, AKR1B1, AKR1C3, AKR7A3, AKT1, ALAS1, ALAS2, ALDH1A1, ALDH1A2, ALDH1A3, ALDH7A1, ALDH9A1, ALDOA, ALKBH1, ALKBH2, ALKBH3, ALKBH4, ALKBH5, ALOX5, AMBP, AMY2A, AMY2B, ANK3, ANKRD1, ANKRD23, ANTKMT, ANXA1, ANXA11, ANXA2, ANXA7, APAF1, APCS, APELA, APLP1, APLP2, APMAP, APOA1, APOA2, APOA4, APOBR, APOC2, APOD, APOE, APOL1, APP, APPL1, APPL2, AQP11, AR, ARHGAP44, ARHGDIB, ARID1A, ARID5B, ARL1, ARL8B, ARLN, ARRDC3, AS3MT, ASCC1, ASCC2, ASCC3, ASL, ASPA, ASTL, ASXL1, ATG14, ATM, ATP1A1, ATP1A2, ATP1A3, ATP1B1, ATP2A1, ATP2A2, ATP2B1, ATP2B3, ATP2B4, ATP2C2, ATP7A, ATP8A1, ATPSCKMT, AVP, AVPR1A, AZIN2, B2M, B3GAT3, BAIAP2, BAIAP3, BAX, BBOX1, BBS4, BCAR1, BCAT1, BCAT2, BCL2, BCL2L1, BCL2L2, BDH2, BDKRB1, BEND3, BHMT, BHMT2, BIN1, BIRC2, BIRC5, BLVRB, BMAL1, BMP10, BNC1, BNC2, BRCC3, BRINP1, BST1, C12orf57, C1QB, C1QBP, C1QC, C1R, C1S, C3, C4A, C4B, C4BPA, C4BPB, C4B_2, C5, C8A, C8B, C8G, CA1, CA2, CA4, CA7, CA9, CABP1, CABP2, CABP4, CABP5, CABP7, CACNA1A, CACNA1B, CACNA1C, CACNA1D, CACNA1E, CACNA1F, CACNA1G, CACNA1H, CACNA1I, CACNA1S, CACNA2D1, CACNA2D2, CACNA2D3, CACNA2D4, CACNB1, CACNB2, CACNB3, CACNB4, CACNG1, CACNG2, CACNG3, CACNG4, CACNG5, CACNG6, CACNG7, CACNG8, CACYBP, CADPS, CADPS2, CALB1, CALB2, CALD1, CALM1, CALM2, CALM3, CALML3, CALML4, CALML5, CALML6, CALN1, CALR, CALR3, CALU, CAMK2B, CAMK2D, CAMK2N1, CAMK2N2, CAMKV, CANX, CAP1, CAP2, CAPN3, CAPNS1, CAPNS2, CAPS, CAPSL, CASK, CASP1, CASP3, CASP7, CASP8, CASP9, CASQ1, CASQ2, CASR, CAT, CAV1, CAV3, CBS, CCDC22, CCL2, CCL21, CCL24, CCL3, CCL8, CCNA2, CCNB1, CCND1, CCR6, CCR7, CCS, CD109, CD14, CD300A, CD34, CD36, CD40LG, CD74, CD84, CD9, CD93, CDH1, CDKN1A, CDKN1B, CEBPA, CES1, CETN1, CETN2, CETN3, CFB, CFH, CFI, CHAC1, CHAC2, CHAT, CHCHD4, CHDH, CHEK1, CHEK2, CHGA, CHP1, CHP2, CHRM1, CHRM2, CHRM3, CHRM4, CHRM5, CHRNA2, CHUK, CIAO3, CIB1, CIB2, CIB3, CIB4, CIDEA, CLDN4, CLEC4E, CLGN, CLIC2, CLN3, CLOCK, CLU, CNEP1R1, CNOT1, CNTNAP2, COMT, CP, CPN1, CPN2, CPT1A, CPT1B, CPT1C, CPT2, CRACR2A, CRACR2B, CRAT, CREB1, CRHBP, CRHR1, CRIPTO, CRK, CROT, CRP, CRTAP, CRY1, CRY2, CSAD, CTBP2, CTDNEP1, CTH, CTRB1, CTSD, CTSL, CTTNBP2, CUL3, CXCL10, CXCL11, CXCL12, CXCL2, CXCL8, CYB561, CYB5R1, CYCS, CYFIP1, CYP11B1, CYP11B2, CYP17A1, CYP1A1, CYP1A2, CYP1B1, CYP26A1, CYP26B1, CYP26C1, CYP27B1, CYP2A13, CYP2C8, CYP2C9, CYP2D6, CYP2W1, CYP3A4, CYP3A43, CYP3A5, CYP3A7, D2HGDH, DAG1, DAGLA, DAGLB, DAND5, DAPK2, DBH, DCAF5, DCANP1, DCD, DDC, DFFA, DFFB, DGAT2, DHPS, DHRS3, DHRS4, DHX33, DIO1, DIO2, DIO3, DLG4, DLST, DMD, DMGDH, DMPK, DMRT1, DNAJC10, DNAJC3, DNAJC5, DNM2, DNM3, DRD1, DRD2, DRD3, DRD4, DRD5, DSP, DUOX2, E2F1, E2F2, EDN1, EDNRA, EEF1A1, EEF1A2, EFEMP2, EFHB, EGF, EGFR, EGLN1, EGLN2, EGLN3, EGR1, EIF2S2, EIF6, ELK1, ELOVL2, ELOVL5, ENDOG, ENO1, EPAS1, EPHA4, EPHB2, EPPIN, EPS8, ERBB2, ERBB3, ERO1A, ERO1B, ESR1, ESR2, EZH2, EZR, F12, F13B, F2, F3, F7, FABP4, FABP7, FADS1, FADS2, FAF1, FAH, FANCA, FANCM, FASLG, FASN, FBN1, FBN2, FBN3, FBXO32, FCHSD1, FCN3, FDPS, FEN1, FFAR1, FGA, FGF1, FHL2, FKBP10, FKBP1A, FKBP1B, FLCN, FMO1, FMO2, FN1, FOS, FOSB, FOSL1, FOSL2, FRAT1, FRAT2, FTCD, FTH1, FTHL17, FTL, FTMT, FTO, FUZ, FXN, FXYD2, FYN, G3BP2, GAB1, GABRA1, GABRA2, GABRA3, GABRA4, GABRA5, GABRA6, GABRB1, GABRB2, GABRB3, GABRD, GABRE, GABRG1, GABRG2, GABRG3, GABRP, GABRQ, GAD1, GAD2, GADL1, GAPDHS, GAS6, GATA3, GATA5, GCA, GCAT, GCG, GCLC, GCLM, GDE1, GDPD1, GDPD3, GEM, GGACT, GGCT, GGT1, GHRL, GJA1, GJA5, GJD3, GLA, GLDC, GLI3, GLRA1, GLRX, GNAS, GNAT1, GNAZ, GNLY, GOT1, GOT2, GPLD1, GPRC6A, GPT, GPT2, GRAMD2A, GRIA1, GRIA2, GRIA3, GRIA4, GRIN1, GRIN2A, GRIN2B, GRIN2C, GRIN2D, GRIN3A, GRIN3B, GRIPAP1, GRK2, GRM1, GRM2, GRM3, GRM4, GRM6, GRM7, GRM8, GSC, GSK3A, GSK3B, GSN, GSTM1, GSTM2, GSTO1, GSTO2, GSTP1, GTF3C5, GUCA1A, GUCA1B, GUCA1C, GUCA2A, GUCA2B, GZMB, GZMH, HACL1, HACL2, HAL, HAND2, HAO1, HAO2, HAS2, HBA1, HBA2, HBB, HBD, HCRT, HDAC1, HDAC2, HDAC4, HDAC6, HDAC8, HDC, HEMK2, HEXB, HEY1, HEY2, HGF, HGS, HIF1A, HIF1AN, HK2, HLA-A, HLCS, HMCN1, HMOX1, HNMT, HOMER1, HOMER2, HOMER3, HOXA10, HPCA, HPCAL1, HPCAL4, HPGD, HPGDS, HPR, HRC, HRNR, HSD11B1, HSD11B2, HSD3B1, HSD3B2, HSF1, HSP90AA1, HSP90AB1, HSP90B1, HSPA2, HSPA5, HSPB1, HSPD1, HTR1B, HTR2A, HTR2B, HTR2C, HTR3A, HTT, ICAM1, IDH1, IDH2, IDH3B, IFNG, IGF1R, IGF2, IGFALS, IGFBP3, IGSF10, IKBKB, IL10, IL12A, IL15, IL1A, IL1B, IL2, IL3, IL4, IL6, IMPA1, IMPA2, INPP5F, INPP5K, INS, INSM1, INSR, IQGAP1, IRF1, IRX3, ISYNA1, ITGA2B, ITGB3, ITGB4, ITIH1, ITIH2, ITIH3, ITIH4, ITPKA, ITPR1, JAK2, JAM3, JARID2, JCHAIN, JMJD6, JPH1, JPH2, JPH3, JPH4, JUP, KAT2A, KAT5, KBTBD13, KBTBD8, KCNH2, KCNIP1, KCNIP2, KCNIP3, KCNIP4, KCNJ11, KCNJ2, KCNK3, KCNMB1, KCNMB2, KCNMB3, KCNMB4, KDM1A, KDM1B, KDM5A, KDM5B, KDM5C, KDM5D, KDR, KEAP1, KGD4, KHSRP, KIF14, KIF1A, KL, KLF2, KLHL12, KLHL17, KLK1, KLKB1, KNCN, KNG1, KRT1, KRT10, KRT14, KRT16, KRT2, KRT5, KRT6A, KRT6B, KRT6C, KRT9, KRTAP5-2, KYAT1, KYAT3, KYNU, L2HGDH, LAMP1, LANCL1, LANCL2, LANCL3, LBP, LCAT, LCN2, LDHA, LDLR, LGALS3, LGALS9, LGMN, LHFPL2, LIG4, LILRB4, LIPC, LMO3, LMOD1, LMOD2, LMOD3, LOX, LPA, LPL, LRAT, LRP1, LRP4, LRP6, LRP8, LTA4H, LTBP1, LTBP4, LY6G6F, MACROH2A1, MAF1, MANF, MAOA, MAOB, MAP2, MAP2K4, MAPK1, MAPK14, MAPK7, MAPK8, MAPT, MBD2, MC3R, MCCC1, MCCC2, MCEE, MCL1, MCUB, MDFI, MDM2, MED1, MEGF10, MET, MFAP1, MFAP2, MFAP4, MFAP5, MFSD2A, MGMT, MID1IP1, MMP1, MMP2, MMP3, MMP9, MMUT, MOCOS, MOXD1, MPG, MPL, MPO, MRLN, MT1A, MT1E, MT1F, MT1G, MT1H, MT2A, MT3, MTOR, MTTP, MYBPC1, MYBPC3, MYC, MYH7, MYH9, MYL1, MYL10, MYL11, MYL12A, MYL12B, MYL2, MYL3, MYL4, MYL5, MYL6, MYL6B, MYL7, MYL9, MYO1E, MYOG, NAAA, NAGLU, NAPEPLD, NCALD, NCF1, NCOA1, NCOA2, NCS1, NDUFS2, NEBL, NECAB2, NEDD4, NEFL, NEIL1, NEIL2, NEUROD2, NEUROG1, NFATC1, NFATC4, NFE2L2, NFKB1, NFKB2, NFKBIA, NFKBIB, NFKBIE, NFS1, NHEJ1, NHERF1, NHERF2, NHERF4, NHSL2, NIPSNAP2, NKG7, NKX2-5, NKX3-1, NLRP11, NLRP5, NME1, NODAL, NOLC1, NOS1, NOS1AP, NOS2, NOX1, NOX4, NOX5, NPAS1, NPAS4, NPEPPS, NPPA, NR1H2, NR1H3, NR1H4, NR1I2, NR1I3, NR2C1, NR3C1, NR3C2, NR4A1, NRAP, NRP1, NRXN1, NRXN2, NRXN3, NSMF, NTRK3, NUCB1, NUCB2, NUF2, OAT, OBSCN, ODC1, OGDH, OGDHL, OGFOD1, OGFOD2, OLR1, OPRD1, OPRK1, OPRM1, ORM1, ORM2, OVOL2, OXSM, OXT, OXTR, P2RX3, P2RX4, P2RX7, P2RY11, P2RY12, P2RY2, P2RY4, P2RY6, P3H1, P3H2, P3H3, P3H4, P4HA1, P4HA2, P4HA3, P4HB, P4HTM, PACS2, PACSIN3, PADI6, PAH, PALM, PAM, PANX1, PAOX, PARK7, PARP1, PC, PCCA, PCCB, PCDH7, PCK1, PCK2, PCNA, PCOLCE, PCSK9, PDCD6, PDE10A, PDE4B, PDE4D, PDE5A, PDGFB, PDGFRB, PDIA2, PDIA3, PDXK, PDXP, PDZD8, PECAM1, PEF1, PENK, PER1, PEX13, PFN1, PFN2, PGLYRP2, PGR, PHACTR2, PHACTR4, PHB1, PHPT1, PHYH, PHYKPL, PIK3CA, PIK3CG, PKD1, PKD2, PKIA, PLA2G6, PLAT, PLAU, PLCG2, PLG, PLIN5, PLK3, PLN, PLOD1, PLOD2, PLOD3, PLPBP, PMP2, PNPO, POLB, POLR1B, PON1, PON2, PON3, POR, PPARA, PPARD, PPARG, PPARGC1B, PPIB, PPP1CA, PPP1R15A, PPP2R5A, PPP2R5B, PPP2R5C, PPP2R5D, PPP2R5E, PPP3R1, PPP3R2, PPP4R3A, PPP4R3B, PRAME, PRDX1, PRDX4, PRF1, PRKAA1, PRKAG3, PRKCA, PRKCB, PRKCD, PRKN, PRNP, PSAT1, PSEN2, PSMD10, PSMD3, PSMG1, PSPH, PTEN, PTGDR, PTGDR2, PTGDS, PTGER1, PTGER2, PTGER3, PTGER4, PTGES, PTGES3, PTGFR, PTGIS, PTGS1, PTGS2, PTPA, PTX3, PVALB, PYCARD, PYGB, PYGM, RAB26, RAB3A, RACK1, RAD51, RAF1, RAMP1, RAP1B, RASA1, RASSF1, RB1, RBM15, RBP4, RCAN1, RCVRN, RDH11, RDH12, RDH13, RDH14, RDH5, RDH8, RELA, REM1, REST, RETSAT, RFK, RFTN1, RGN, RGS2, RHBDD1, RHOA, RHOB, RIC3, RIOX1, RIOX2, RIPK3, RNF180, RNF19B, RNLS, ROCK2, RORA, RPE65, RPS6KB1, RPTOR, RRAD, RTN2, RUNX1T1, RUNX2, RXRA, RXRB, RXRG, RYR1, RYR2, RYR3, S100A1, S100A10, S100A11, S100A12, S100A13, S100A14, S100A16, S100A2, S100A3, S100A4, S100A5, S100A6, S100A7, S100A7A, S100A8, S100A9, S100B, S100G, S100P, S100Z, SAR1A, SAR1B, SARAF, SAT1, SCARB1, SCGN, SCLY, SCN1B, SCN4A, SCN5A, SCNN1A, SCNN1B, SCT, SDS, SDSL, SEC13, SEC23A, SEC23B, SEC24A, SEC24B, SEC24C, SEC24D, SEC31A, SEC31B, SELE, SELENON, SELENOP, SELP, SEMG1, SEMG2, SEPSECS, SERPINA1, SERPINA3, SERPINA4, SERPINA6, SERPINB1, SERPIND1, SERPINE1, SFRP1, SGCA, SGPL1, SH2B3, SHBG, SHH, SHMT1, SHMT2, SIGMAR1, SIRPA, SIRT3, SIRT5, SIVA1, SLAMF1, SLAMF8, SLC10A1, SLC12A1, SLC12A2, SLC12A4, SLC12A5, SLC12A6, SLC12A7, SLC13A2, SLC13A5, SLC17A9, SLC1A3, SLC22A4, SLC23A1, SLC23A2, SLC24A4, SLC25A17, SLC26A6, SLC27A1, SLC27A2, SLC2A1, SLC2A3, SLC2A4, SLC30A1, SLC35G1, SLC38A3, SLC39A14, SLC44A1, SLC44A4, SLC51A, SLC51B, SLC5A7, SLC6A2, SLC6A3, SLC6A4, SLC8A1, SLC8A2, SLC8A3, SLC8B1, SLC9A1, SLN, SLPI, SMOX, SMPX, SMTNL1, SMURF2, SNAP25, SNAP29, SNCA, SNTA1, SNW1, SNX9, SOD1, SOD2, SOX9, SPARC, SPARCL1, SPG11, SPHK2, SPI1, SPINK1, SPP1, SPTA1, SPTB, SPTBN1, SPTBN4, SPTLC1, SPTLC2, SPTLC3, SPX, SRC, SRD5A1, SRD5A2, SRD5A3, SREBF1, SRF, SRGN, SRI, SRL, SRR, SSH1, STAT1, STAU1, STC1, STC2, STIM1, STIM2, STIMATE, STX17, STX1A, STXBP1, STXBP2, STXBP5, SUFU, SULT1A3, SULT1A4, SULT2B1, SUMO1, SYDE1, SYNPO, SYT1, SYT2, SYT4, SYT5, SYTL4, SZT2, TAF1, TAP1, TAP2, TAPBP, TAPBPL, TAPT1, TAS1R1, TAS1R2, TAS1R3, TAT, TBL1XR1, TBX5, TCAP, TCOF1, TDRD7, TEK, TEP1, TESC, TESK1, TET1, TET2, TET3, TF, TFF2, TFIP11, TFRC, TGFBR3, TH, THADA, THBD, THNSL2, THPO, THSD4, TIAL1, TIFAB, TIMP1, TLR9, TMED7, TMEM119, TMEM38A, TMEM38B, TMLHE, TMOD1, TMOD2, TMOD3, TMOD4, TMSB4X, TMX3, TNF, TNFSF18, TNN, TNNC1, TNNC2, TNNI3, TNNT1, TNNT2, TNNT3, TOP1, TOP2A, TP53, TP73, TPH2, TPI1, TPK1, TPT1, TRDN, TREM2, TREX1, TRIM16, TRIM63, TRPM2, TRPM4, TRPV1, TRPV2, TRPV3, TSPO, TSPYL2, TTR, TUFM, TYR, TYRP1, UBA3, UBB, UBE2B, UBE3A, UBQLN1, UCHL1, UCN, UCN3, UGT1A3, UNC13A, UNC13B, UNC13C, UNC93B1, USP46, UTRN, VAMP8, VAPA, VCAM1, VDR, VEGFA, VIL1, VIPAS39, VLDLR, VMP1, VPS13C, VPS33B, VSNL1, VTN, WAS, WASF1, WASF3, WDR48, WFS1, WNT3A, WNT7B, WNT8A, XDH, XRCC1, XRCC4, YTHDF3, YWHAE, YWHAH, ZC3H12A, ZNF536

Column: 12672_2025_3862_MOESM1_ESM.xlsx-TableS2-TableS2_the_result_of_SMR_from_eQTLGen_Whole_blood
Genes (109): ABCB1, ACACB, ACVR1C, ADAM8, ADAMTS1, ADH1C, ADRA1A, ADRB2, AKAP12, AKAP6, AKR1C3, AKR7A3, ALDH1A1, ALDH1A2, ANXA1, APOA2, BHMT2, BIRC5, CA4, CABP1, CACNA1H, CACNG6, CAPS, CAT, CAV1, CAV3, CCL24, CCNA2, CCNB1, CD34, CD36, CEBPA, CES1, CIB3, CNTNAP2, CXCL10, CYP26B1, DGAT2, E2F2, EEF1A2, EPAS1, ESR2, EZH2, F12, F7, FBN2, FN1, FOS, FOSB, GABRD, GAD1, GLDC, GPLD1, GRIA2, GRIN2D, GSN, HTR3A, IGFALS, IGSF10, IL6, ITIH2, ITPKA, KCNH2, KCNIP2, KCNMB1, KL, KRT2, LMOD1, LPL, MFAP2, MMP1, MMP9, MT3, NR3C2, NUF2, OLR1, OPRD1, ORM1, ORM2, OXTR, P2RY12, P4HA3, PGLYRP2, PPARG, PTGFR, PVALB, RAD51, RAMP1, RDH5, S100A8, S100A9, S100B, S100P, SCN4A, SCN5A, SDS, SFRP1, SPP1, SPTBN1, SYT1, SYT5, TAS1R3, TF, TGFBR3, TMOD1, TNNT1, TNNT3, VIL1, WASF3

Column: 12672_2025_3862_MOESM1_ESM.xlsx-TableS2-Unnamed_1
Genes (110): ABCB1, ACACB, ACVR1C, ADAM8, ADAMTS1, ADH1C, ADRA1A, ADRB2, AKAP12, AKAP6, AKR1C3, AKR7A3, ALDH1A1, ALDH1A2, ANXA1, APOA2, BHMT2, BIRC5, CA4, CABP1, CACNA1H, CACNG6, CAPS, CAT, CAV1, CAV3, CCL24, CCNA2, CCNB1, CD34, CD36, CEBPA, CES1, CIB3, CNTNAP2, CXCL10, CYP26B1, DGAT2, E2F2, EEF1A2, EPAS1, ESR2, EZH2, F12, F7, FBN2, FN1, FOS, FOSB, GABRD, GAD1, GLDC, GPLD1, GRIA2, GRIN2D, GSN, HTR3A, IGFALS, IGSF10, IL6, ITIH2, ITPKA, KCNH2, KCNIP2, KCNMB1, KL, KRT2, LMOD1, LPL, MFAP2, MMP1, MMP9, MT3, NR3C2, NUF2, OLR1, OPRD1, ORM1, ORM2, OXTR, P2RY12, P4HA3, PADI6, PGLYRP2, PPARG, PTGFR, PVALB, RAD51, RAMP1, RDH5, S100A8, S100A9, S100B, S100P, SCN4A, SCN5A, SDS, SFRP1, SPP1, SPTBN1, SYT1, SYT5, TAS1R3, TF, TGFBR3, TMOD1, TNNT1, TNNT3, VIL1, WASF3
